Paper: PMC8789530
Gene lists read by software from the paper's tables and supplementary files (Rummagene). Names were converted to human gene symbols, whatever the organism studied; row order is not kept.

Column: mmc1.docx-1-Gene
Genes (46): ANAPC15 APBB1 ASNS BCL6 BRSK1 BTC CCNA1 CCNF CCPG1 CDC45 CDK15 CDK5R2 CDKN1A CDKN1C CEBPA CITED2 CYP1A1 DDIT3 E2F8 EPGN GADD45G HBP1 HECW2 HSPA8 INCENP INHBA KLHL13 MAPK15 MKI67 MLXIPL MN1 MUC1 MYBL2 NANOS3 NEK11 NPM2 NUPR1 PSRC1 RANBP1 RPS6KA2 TGFB1 THBS1 TP53INP1 TRIM36 TSPYL2 ZWINT
